Paper: PMC8324948
Gene lists read by software from the paper's tables and supplementary files (Rummagene). Names were converted to human gene symbols, whatever the organism studied; row order is not kept.

Column: main.nxml--Gene
Caption: The list of the primers (IDT, Coralville, IA, USA) has been given in the **Table 1**  List of primersTWIST1SNAILZEB1MMP1MMP10IL8 (CXCL8)OCT4SOX2NANOGGAPDH
Genes (9): GAPDH, MMP1, MMP10, NANOG, POU5F1, SNAI1, SOX2, TWIST1, ZEB1
